Paper: PMC3159021
Gene lists read by software from the paper's tables and supplementary files (Rummagene). Names were converted to human gene symbols, whatever the organism studied; row order is not kept.

Column: IJI2011-176412.nxml--Gene_name
Caption: cluster genes that could be important for the biology under investigation. In this analysis, **3**  Down regulated genes related to inflammation. All genes had a P ≤ 0.001LGALS3PROS1GNAI2AIF1CXCL14PRDX5CDO1CD151PRKRAS100A10MPGIVNS1ABPCASTVPS45LGALS1GAS6MSH2F2C5TOP2AALOX5AP
Genes (21): MSH2, LGALS1, CAST, MPG, C5, CD151, VPS45, LGALS3, GAS6, TOP2A, PRDX5, PRKRA, CXCL14, ALOX5AP, S100A10, CDO1, GNAI2, IVNS1ABP, PROS1, AIF1, F2
